Paper: PMC9092485
Gene lists read by software from the paper's tables and supplementary files (Rummagene). Names were converted to human gene symbols, whatever the organism studied; row order is not kept.

Column: DAD2-14-e12308-s004.docx-0-GENE
Caption: SUPPORTING INFORMATION  Click here for additional data file
Genes (6): BIN1 EPHA1 SORL1 ABCA7 CLU CR1
